Source: Rummagene, which extracts columns of genes from supplementary tables. Genes are given as human symbols even where the study used another organism, and not in the table's order.

Genes (47): ADAM10 AIF1 APOE APP BACE1 BDNF CD14 CD163 CD40 CD68 CHI3L1 CNP DCX EGFR ENTPD1 FUS GABBR2 GAPDH GFAP GRIN1 IDE IDH1 IGFBP2 KLK6 LRRK2 MAP2 MBP MGMT MMP9 NEFL NRGN P2RX7 PECAM1 PINK1 PSEN1 PTPRC S100B SIRT2 STAT6 SYP TARDBP TH TMEM119 UBB VEGFA VIM VSNL1
Column: 40478_2022_1324_MOESM3_ESM.xlsx-Sheet1-Additional_file_3a_NFT_vs_normal_neuron_-_demented_only; 40478_2022_1324_MOESM4_ESM.xlsx-Sheet1-Additional_file_3b_NFT_vs_normal_neuron_-_resilient_only; 40478_2022_1324_MOESM5_ESM.xlsx-Supplementary_Table_4-Additional_file_4_Microenvironment_of_NFTs_vs_microenvironment_of_normal_neurons; 40478_2022_1324_MOESM7_ESM.xlsx-Supplementary_Table_6-Additional_file_6_Differential_expression_microenvironment_of_tangles_RES_vs_DEM; 40478_2022_1324_MOESM2_ESM.xlsx-Sheet1-Additional_file_2_NFT_vs_normal_neuron; and 1 more
Caption: many overlapping differentially expressed proteins when comparing their NFT-bearing neurons to non-NFT-bearing neurons (Fig. **3**)  Additional file 3: Differential expression of proteins when comparing NFT-bearing neurons to non-NFT-bearing neurons in demented only

Genes (5): ADAM10 BACE1 NRGN TARDBP UBB
Column: 40478_2022_1324_MOESM1_ESM.xlsx-Sheet1-Unnamed_1
Caption: hippocampal sections were deparaffinized and incubated with a cocktail containing 86 antibodies (Additional file **1**)  Additional file 1: DSP antibody probes analyzed (86 proteins)

Genes (5): AIF1 APP CD40 PECAM1 TMEM119
Column: 40478_2022_1324_MOESM1_ESM.xlsx-Sheet1-Unnamed_2
Caption: hippocampal sections were deparaffinized and incubated with a cocktail containing 86 antibodies (Additional file **1**)  Additional file 1: DSP antibody probes analyzed (86 proteins)

Genes (7): GFAP GRIN1 LRRK2 MAP2 NEFL SIRT2 VIM
Column: 40478_2022_1324_MOESM1_ESM.xlsx-Sheet1-Unnamed_3
Caption: hippocampal sections were deparaffinized and incubated with a cocktail containing 86 antibodies (Additional file **1**)  Additional file 1: DSP antibody probes analyzed (86 proteins)

Genes (5): CNP EGFR MBP MMP9 P2RX7
Column: 40478_2022_1324_MOESM1_ESM.xlsx-Sheet1-Unnamed_4
Caption: hippocampal sections were deparaffinized and incubated with a cocktail containing 86 antibodies (Additional file **1**)  Additional file 1: DSP antibody probes analyzed (86 proteins)

Genes (7): APOE BDNF CD14 DCX GAPDH IGFBP2 TH
Column: 40478_2022_1324_MOESM1_ESM.xlsx-Sheet1-Unnamed_5
Caption: hippocampal sections were deparaffinized and incubated with a cocktail containing 86 antibodies (Additional file **1**)  Additional file 1: DSP antibody probes analyzed (86 proteins)

Genes (5): CD68 ENTPD1 MGMT S100B VSNL1
Column: 40478_2022_1324_MOESM1_ESM.xlsx-Sheet1-Unnamed_6
Caption: hippocampal sections were deparaffinized and incubated with a cocktail containing 86 antibodies (Additional file **1**)  Additional file 1: DSP antibody probes analyzed (86 proteins)

Genes (6): CHI3L1 FUS IDH1 KLK6 SYP VEGFA
Column: 40478_2022_1324_MOESM1_ESM.xlsx-Sheet1-Unnamed_7
Caption: hippocampal sections were deparaffinized and incubated with a cocktail containing 86 antibodies (Additional file **1**)  Additional file 1: DSP antibody probes analyzed (86 proteins)

Paper: PMC8842950
